Source: Rummagene, which extracts columns of genes from supplementary tables. Genes are given as human symbols even where the study used another organism, and not in the table's order.

Genes (12): CTSG, HABP2, IL1A, IL6R, ITGA2, NOS2, PPARA, TEAD1, TLR4, TNF, TNFSF4, VCAM1
Column: fneur-14-1174425.nxml--Unnamed_0

Paper: PMC10244594
